Paper: PMC12089917
Source: Rummagene, which extracts columns of genes from supplementary tables. Genes are given as human symbols even where the study used another organism, and not in the table's order.

Column: CHEM-31-e202500849-s001.docx-0-Page
Genes (14): RPS27 RPS20 RPS26 RPS19 RPS16 RPS25 RPS23 RPS13 RPS15 RPS18 RPS24 RPS17 RPS21 RPS5

Column: CHEM-31-e202500849-s001.docx-3-Atom_2
Genes (6): C4A C6 C5 C3 C2 C7

Column: CHEM-31-e202500849-s001.docx-3-Atom_3
Genes (8): C3 C5 C12orf57 C6 C7 C2 C4A C9
